Paper: PMC3445539
Gene lists read by software from the paper's tables and supplementary files (Rummagene). Names were converted to human gene symbols, whatever the organism studied; row order is not kept.

Column: pone.0044717.pdf-2-mCherry_EGFP
Genes (8): CENPC, CENPK, CENPL, CENPN, CENPO, CENPP, CENPQ, ITGB3BP
